Paper: PMC4747678
Gene lists read by software from the paper's tables and supplementary files (Rummagene). Names were converted to human gene symbols, whatever the organism studied; row order is not kept.

Column: v1.xml-Table_1-Protease
Genes (15): KLK1, KLK10, KLK11, KLK12, KLK13, KLK14, KLK15, KLK2, KLK3, KLK4, KLK5, KLK6, KLK7, KLK8, KLK9
